Paper: PMC12320586
Source: Rummagene, which extracts columns of genes from supplementary tables. Genes are given as human symbols even where the study used another organism, and not in the table's order.

Column: bjo-109-8-s001.xlsx-Table_S14-Table_S14_Statistical_power_estimates_for_drug-target_MR_analyses; bjo-109-8-s001.xlsx-Table_S15-1-Table_S15-1_Association_of_genetically_proxied_lipid-lowering_drug_targets_with_risk_of_full-course_DR_using_primary_lipid_modifying_effect; bjo-109-8-s001.xlsx-Table_S15-2-Table_S15-2_Association_of_genetically_proxied_lipid-lowering_drug_targets_with_risk_of_background_DR_using_primary_lipid_modifying_effect; bjo-109-8-s001.xlsx-Table_S15-3-Table_S15-3_Association_of_genetically_proxied_lipid-lowering_drug_targets_with_risk_of_severe_NPDR_using_primary_lipid_modifying_effect; bjo-109-8-s001.xlsx-Table_S15-4-Table_S15-4_Association_of_genetically_proxied_lipid-lowering_drug_targets_with_risk_of_PDR_using_primary_lipid_modifying_effect; and 1 more
Genes (10): ANGPTL3, APOB, LDLR, CETP, PPARG, PCSK9, NPC1L1, HMGCR, LPL, APOC3

Column: bjo-109-8-s001.xlsx-Table_S16-1-Table_S16-1_Association_of_genetically_proxied_lipid-lowering_drug_targets_with_risk_of_full-course_DR_using_alternative_lipid_modifying_effect; bjo-109-8-s001.xlsx-Table_S16-2-Table_S16-2_Association_of_genetically_proxied_lipid-lowering_drug_targets_with_risk_of_background_DR_using_alternative_lipid_modifying_effect; bjo-109-8-s001.xlsx-Table_S16-3-Table_S16-3_Association_of_genetically_proxied_lipid-lowering_drug_targets_with_risk_of_severe_NPDR_using_alternative_lipid_modifying_effect; bjo-109-8-s001.xlsx-Table_S16-4-Table_S16-4_Association_of_genetically_proxied_lipid-lowering_drug_targets_with_risk_of_PDR_using_alternative_lipid_modifying_effect
Genes (8): PCSK9, CETP, APOB, NPC1L1, APOC3, LDLR, ANGPTL3, HMGCR

Column: bjo-109-8-s001.xlsx-Table_S17-Unnamed_6
Genes (9): APOB, HMGCR, LDLR, PCSK9, ABCG5, NPC1L1, ANGPTL3, CETP, APOC3
